Paper: PMC7053592
Source: Rummagene, which extracts columns of genes from supplementary tables. Genes are given as human symbols even where the study used another organism, and not in the table's order.

Column: aging-12-102683-s003..docx-0-Gene
Caption: WDR87 mutations, were associated with cisplatin response in 55 GDSC-SCLC cell lines (P <0.05; **Supplementary Table 2**)
Genes (406): MYH9 CDH10 RP1L1 TNN CYP11B1 APOB ZP4 PCDH11X POM121L12 ZIC1 CACHD1 OR5L2 SLC5A10 DYSF OR8K1 SIGLEC12 NLRP4 DNAH11 PDE4DIP FAT3 COL6A6 DNAH2 MROH2B DST GRIN3A NIPBL SDK1 PCDHB7 RYR3 CMYA5 TNR GRIP1 PAPPA2 DNAH9 SPHKAP NAV3 ADAMTS20 PDGFRA ANKRD30B NLRP3 PCLO COL11A2 MORC1 NOTCH1 LRFN5 TRPA1 KCNK10 SHROOM3 HRNR MYH13 SCAND3 BRINP2 ZNF142 AHNAK SYNE2 PLEC DNAH6 ANKRD30A DSEL STON2 EP300 MYH7 TG DCHS2 TCHH CRB1 C10orf71 ABCC12 UTP20 SLC35F4 SF3B2 LAMA3 MSH4 LYST MYO9A COL11A1 ALPK2 CNTRL OR11H12 SLC8A3 CSMD2 ZNF479 TAF1L NWD2 MUC19 RIMS2 POLQ ROS1 HMCN1 BAZ2B MAGEC1 DCC ADGRL3 DCHS1 RGPD4 ACSM5 ZNF99 USH2A FLG2 MUC2 BICRAL USP34 ABCC11 FMN2 TRRAP COL3A1 NBPF10 PLCE1 TNXB ABCA12 MCF2 PCNT OR9G4 UNC80 BOD1L1 LINGO2 COL22A1 THSD7B ADAMTSL1 COL24A1 BCLAF1 KIAA1210 ABCB1 TENM1 NRXN1 MKI67 WNK3 ALMS1 MYH4 ABCA9 CPLANE1 TYR CD163 FCRL3 UBQLN3 HCN1 PPP1R9A SRRM2 FBXO10 COL19A1 EP400 COL12A1 FCGBP CCDC141 NAV2 COL5A2 COL14A1 POTEE LRP1 SCN1A CPS1 UBR4 CSMD3 TTN DSCAML1 OR10Q1 TEP1 DISP2 C6 LRRC7 PXDNL DNAH8 ZEB2 MYH15 CNGB3 ADGRB3 PRDM9 SRCAP HDAC9 USP32 RYR1 MTUS2 XDH CLVS2 RELN SCN7A AHNAK2 FAM135B CD163L1 PTEN COL6A3 IGF2R CACNA1C ZFPM2 LRP2 LAMA1 FLG OR10J1 DPP10 EYA1 PKD1L2 TKTL2 FSTL5 ITGAD C10orf90 POTEG CDH18 RB1 ZNF804B SI RBBP6 GALNT17 NCKAP1L SPEG DMD BRINP3 SACS HYDIN CDH8 UTRN PTPRZ1 HECTD4 SELP ADGRG4 DSG1 EML5 FAT1 DNAH3 ALPK3 CACNA1E MUC17 FAT4 CARD11 HFM1 ASTN2 ZIM2 IGSF3 CRACD MYO18B SORCS3 LPA BSN GRM5 PKHD1 LRP1B MYH8 SAMD9L POTEH CEP350 TMEM132D NLRP5 MGAM ABCA13 KIAA1671 NLRP12 OVCH1 MYH11 ABCA6 TSPEAR VCAN HERC2 OTOG PKHD1L1 ATRNL1 FREM3 CACNA1H BRIP1 ANKS1B CENPF ZNF536 XIRP2 AKAP13 MUC4 SAGE1 DNAH10 ZSCAN20 MALRD1 ADAMTS12 WDR87 PLCH1 CDH20 ST18 SMARCA4 TP53 KALRN RESF1 FREM1 EYS ZNF521 ANKRD55 GRIN2B LRRIQ1 MUC16 SETD2 DOCK2 NEB ACSM2B PCDH15 SPATA31D4 CNTNAP5 VPS13B THSD7A ARAP2 TRHDE KMT2C ANK2 FSCB MUC5B CUBN ANKRD12 SIGLEC10 FBN2 FLNC MYH1 MUC6 ABCA8 SORL1 OR6Y1 PKD1L1 ERBB4 MYO7B DNAH5 CFAP65 POTEC KIF2B ZEB1 RTTN CNTN5 OR4C16 MYPN SAMD9 DNAH7 NELL1 TRPM2 DNAH14 CTNNA2 OR6F1 CSMD1 KCNU1 OR14K1 KDR GPRC6A TRIO ZFHX4 DNAH17 MACF1 ANKFN1 ASPM KCNH7 GRIA2 CPED1 PAPPA VWA3B PTPRB ATM ADGB SYNE1 SPAG17 OR52R1 BLTP1 STAB2 CLSTN2 DPP6 SPTA1 PTPN13 MUC12 ADAM2 OAS3 AKAP6 PTPRU LRRK1 SHANK2 CFAP61 ACAN MDN1 SYTL2 LAMA2 TPTE COL8A1 CA2 OR8H3 TPO TRIM58 UNC13C TAF15 SPTB HSPG2 GRM1 ABCB5 TFAP2D CREBBP RYR2 CDH19 SZT2 DOCK7 ADCY8 VWF OR5T2 LRRK2 NCAM2 PHKB LAMA5 WRN NID2 ZNF462 CNTNAP4 OBSCN ICE1 CDK5RAP2 ZNF208 ADGRV1 ERICH3 SVEP1 TNKS ZNF729 FRAS1
